Paper: PMC4415216
Source: Rummagene, which extracts columns of genes from supplementary tables. Genes are given as human symbols even where the study used another organism, and not in the table's order.

Column: 12864_2015_1532_MOESM2_ESM.xlsx-MPS-reporter-pathway-associatio-Label; 12864_2015_1532_MOESM1_ESM.xlsx-Ampliseq-PrimerInfo-order201306-GeneSymbol
Genes (917): TNFRSF11A CYP27A1 IRAK1 GPT ABCC2 HSPA4 PLA2G7 KRT19 GCG NBN MMP7 FHIT NOS3 CCL22 NF2 ARX CADM1 HP MUC4 ACSL3 MSH2 F8 AGTR1 CD86 ITGA1 APOH ALPL BHLHE40 SOCS3 ITGA5 IFITM1 TGFB1 TYR SHH HSD11B2 WRN IRS2 DPYD ABCC1 PARP1 ERCC6 CLDN3 MKI67 PON1 GPX3 SLC2A3 CSF2 ANG CD36 MLH1 CHI3L1 TSHR GSTM1 ITGB4 PPARA SNCG TLR4 ITGA6 SRC IL4R APEX1 LDLR GSTA3 HLA-G TSC2 IL4 EPCAM ATRX MTHFR CHRNA7 ST14 IL2 HLA-DQA1 VDR CEBPB PRKCE S100A8 FSCN1 MMP3 TFPI F2 PTHLH POU5F1 LIF COL2A1 PTGES HNF4A PRNP INHBA SOX10 GPX1 IL24 MSLN PGR TFAP2C CCNE1 GSTT1 NOTCH2 SPP1 CDKN1C NQO1 PTX3 HLA-DRB1 HTT CXCL1 KCNQ1 GDNF MDM2 SOD2 CRYAB DPP4 RETN ACHE UGT1A1 OXT ERBB4 IL6R HFE FBP1 GRN CHEK2 TACR2 BACE1 CAV1 PTTG1 LPAR1 STS GALNT3 PTH1R CFH VCAM1 CD28 PTPRC GAD1 E2F1 AGER REG4 TGFBR1 MGST1 PTP4A3 RARB ELAVL1 CEACAM5 CD9 PDPN NOS2 VHL LTA CDK1 PRKCA KLF6 CLDN1 CA9 FGF2 TSLP TXN FOXP1 RARA TNFSF13B WNT6 CCN4 UCP2 SOX9 CD163 CD34 CCL5 S100A9 DNAJA1 IL1R1 TAC1 JUNB DAPK1 ATP7B FBN1 PMP22 ACOT1 INSR BIRC2 SOD1 IL23A JAG1 PDX1 RET HSF1 PLAU CCND1 NGFR MT1A IDO1 CD55 ADM BCHE MT2A OCLN RAC1 EGR1 CETP MAPT PTPN22 CCNB1 CYP2D6 CREBBP BCL6 GATA1 TYMP ITGA4 RHOA SLC6A4 THBS1 CTNND1 PTCH1 TGFB3 HMMR CDH13 TMPRSS2 AQP1 NFKB1 NRAS VEGFA FGF1 BMP4 PCNA CXCL10 MDK HLA-DPB1 ESR2 NCAM1 MBP ANXA2 NOTCH1 LRRK2 MAPK1 RUNX1 CHEK1 BMP2 PPP1R1B CD44 MECP2 TP63 ACVR1 PTGER4 PARK7 FGF23 F2R CDKN2B CCHCR1 BAK1 NTF3 CCN2 NPM1 KNG1 FCGR3A GJB1 MMP1 CCL17 NEUROG1 HIF1A NPPB SYNGR1 EZR KLK3 ERG FAS PRKDC FGFR1 REN MYD88 NR3C1 RELA ANGPT1 NAT2 CAV2 LEPR MUC2 JUP DMPK TNFSF13 KISS1 STAT6 MTA1 MMP9 COPS5 CBS CCL11 GH1 CD40LG PDCD1 CP IL5 PDCD6 NHERF2 EPAS1 MEN1 EGF AVP AMH MMP19 HEY1 CD33 CASP1 CTSS IL10 F5 PAK1 PTPN11 CD83 INSIG2 CCS NME1 TTN TACR1 VEGFD AKT1 SFTPD FGA ITGB3 EPOR BIRC7 ANGPT2 ADAM17 CHUK MMP14 NOTCH4 NFKBIA AURKA EDN1 UCHL1 ATF6 ILK SLC9A1 AKR1B1 ICAM1 IL12B COMT RFC1 IL15 KDR ABCB1 LGALS3 PRTN3 CCND3 ENPP1 FLT1 RTN4 SLIT2 DIABLO ALK IGFBP2 RNASEL PRKCZ GGT1 PLAT EOLA1 TNNT2 NR1H4 PROM1 FABP4 BTRC INS CASP9 CYP19A1 SERPINB5 HMGA2 MITF DEFB4A COL7A1 TOP2A KRT7 PSEN1 STK11 PLAUR FGF21 MMP13 GAST CYP4A11 IL6ST EPO RCAN1 CCL20 DCN PRKCG ABCG2 VCAN VEGFB CYP2E1 BMI1 TWIST1 SCN5A BIRC3 COL11A2 KMT2A AQP4 HTR1A CYP2A6 FOXO3 KIT PDGFA CDK4 PDGFB EPHA2 ACE2 BIRC5 GDF15 ABCC11 TARDBP CXCR4 CCN1 AHR MYH7 GHRL TNFRSF11B APOA5 SERPINF1 CEACAM1 ABCA1 NOD2 CD40 SST HMOX1 CA2 AICDA BMP7 SCGB1A1 TNFRSF10A PLK1 PDGFRA CDKN1A CYP1B1 NR1H3 TNFRSF10B CEBPA KRT20 CNR1 HPSE BRAF NF1 CCL18 HAMP PCK2 SELP FOSB PEPD TNFSF10 PINK1 F7 DLL1 EP300 RXRA TNFSF11 CCR4 IFNA1 HES1 NRG1 MAPK8 LEP AREG BDNF COL18A1 SLC5A5 MBL2 S100A7 RAF1 EDNRA PROC KRAS THBD CLDN4 OPRM1 CDH1 TUBB2A ERCC2 PIN1 LPL NAMPT FLT4 UBE2N VWF TBK1 SLC6A3 FOXM1 OSM EPHX1 ITGA2 CNR2 IL6 STAT1 TPO ING1 DRD1 PTK2B CACNA1A IKBKB PTK2 RHOC DKK1 PFKFB4 CDH5 BID NTRK1 CHRM2 BMPR2 DRD3 PTGS2 COL17A1 SDC1 TRAF2 UCP1 HTR2A ITGA3 F2RL1 CSF1 SERP1 IGF2 TGFA CHGA SCGB2A2 FGF7 S100A4 ALAD NPPA RASSF5 BNIP3 CFLAR OGG1 NTRK2 TTPA SERPINB3 KL TLR3 PIK3CA MAPK3 EBAG9 TNFRSF6B RBL2 CD274 SFRP1 IL1A ID1 CD81 TFPI2 GPD2 TTR DMD SP1 TGFBR2 FOXP3 SMARCB1 CD4 ANXA1 IL16 DDB2 GADD45A SOX2 IFNA2 IL11 PAX6 ABL1 CYP2B6 USF1 FGF8 CXCL16 IL12A CFTR IL2RA SFN MGMT JUN LRG1 ITGB1 CASR SPOCK1 CX3CR1 CTLA4 MPO GREM1 GSR ADA AKT3 ACOX1 MTOR MUC1 BRCA1 KCNH2 TFF1 SLC4A1 HBEGF PTPRA ADK PDGFRB ACE DTNBP1 RXRG TERT NFE2L2 GSTP1 IRF1 TYMS RASSF1 SAA1 PIK3R1 NFATC1 TCF7L2 GSK3B POSTN ATF3 MICA FOXO1 PCSK5 HSPA1A SMAD3 ESR1 ATP2A2 PRKN L1CAM NOS1 TGFBI CXCR1 SCARB1 IL17A DDR1 DMBT1 LAMC2 NRP1 JAK2 FMR1 BBC3 CYP7B1 SSTR2 PTH LYZ HPS4 SIRT1 WNT2B IL3 POMC ACAA1 SERPINC1 HGF RNF2 HEY2 LPA EDNRB CD38 CHRNA4 BCL2L11 NCOA3 PAX3 KRT14 NR3C2 SELL GSN FABP1 HBB NGF LPIN1 RB1 CDX2 IL1B CCL21 RPS6KB1 TIMP1 VEGFC ERBB3 CDH2 CCR1 MX1 GJA1 NPY APC GABBR2 PTPN1 ALDH1A1 TIAM1 AMACR AR ZAP70 CCR5 TLR9 DYSF RUNX2 UBQLN2 IKBKE STX11 FLT3 ENG ID2 ETV6 ANGPTL4 CXCL2 BDKRB1 MET CXCL8 SMAD4 TNNI3 IFNG GLI1 CYBA TIMP3 TNFRSF1B HK2 MAP2K1 CDC42 TLR2 PTGS1 CXCL13 MME SERPINE1 GATA3 CD14 CXCL12 SNCA CASP3 SLC27A4 FOS AGTR2 SGK1 HTRA1 CRP TP73 F3 EWSR1 IL18 SREBF1 NOX1 THPO PRKCD PPP3CA CDC45 SKP2 BCL2 MUSK CCKBR AURKB PTN EIF2AK2 FGFR2 CCL3 GFAP PECAM1 KITLG AHCYL2 MVP SDHAF1 CAT HNF1B CDH3 MTR TFAP2A KLK6 BAX CD80 DNMT1 PML HRAS RTP3 IFNB1 IGF1 TGM2 NES NKX2-1 WWOX HDAC1 SMURF1 PTEN WNT1 TNF SLC11A1 IGFBP1 BCR ESAM ITGB2 CDKN1B CST3 PRF1 FGFR3 COL1A1 CD82 MUC16 HLA-C TNFRSF1A ELN CAV3 GALNT5 COX5A RBP4 ADORA2A ZEB1 POLG IGF1R RXRB PIK3C3 VIP IL1RN MMP2 IL1R2 ALOX5 ETV4 EFNB2 TYK2 CDKN2A IL13 CCL2 AKT2 FOXA2 DNMT3B CXADR SLPI MYLK BRCA2 LCN2 CPB2 SELE ALOX15 PPARGC1A CYP2C9 CD209 ETS1 EMP1 APOA1 TSC1 EGFR AGT ITGAV APOE CCR7 ENO2 CLDN7 BBS7 ALDH2 KRT5 DUSP1 DRD2 MYCN TRPV1 ADORA1 NPHS1 STAT5A WNT5A RHO GHR UMPS PRKCB TNFRSF8 CREB1 PHOX2A RECK DAOA ADAMTS13 TRAF6 DDIT3 XIAP WT1 BDKRB2 ARNT PIK3CG EZH2 CX3CL1 MAP2K3 BCL2L1 SERPINB1 LRP5 PRKAA1 ITGAM HMGB1 RARG COL1A2 COL3A1 XDH ADRB2 TRPV4 CYP1A2 ERCC1 IGF2BP3 CTTN RUNX3 CAMP TGFB2 S100B PPARG NEUROD1 MST1R KLF4 SNAI1 SYK IKBKG ATM PYCARD PDYN FZD1 ERBB2 CASP8 PRL DSG3 IL31 PRDX1 MCL1 CYP1A1 PLA2G4A CCR6 SHBG MAPK14 DISC1 IRS1 CSF3 ADIPOQ APAF1 HNF1A IL7 TP53 GZMB CALCA CYP17A1 FASLG TEK STAT3 AXIN2 KLRK1
